Gene lists read by software from the paper's tables and supplementary files (Rummagene). Names were converted to human gene symbols, whatever the organism studied; row order is not kept.

Genes (7): ATP5PF F10 F11 F12 F7 F8 F9
Column: ECAM2012-503031.nxml--Sample

Paper: PMC3433153
